Paper: PMC4431731
Source: Rummagene, which extracts columns of genes from supplementary tables. Genes are given as human symbols even where the study used another organism, and not in the table's order.

Column: pgen.1005211.s002.xlsx-TRISOMY-Unnamed_2
Caption: CMPs, and Gart, Chaf1b, Hlcs, Ttc3 in GMPs of Ts(1716)65Dn mice (Fig 2A and **S2 Table**)  Gene expression changes due to full trisomy, attributable specifically to Erg trisomy, trisomy of non-Erg genes and Erg haploinsufficiency in LSK, CMP, GMP and MEP progenitor populations.Differentially expressed probes using a false discovery rate (FDR) of 0.05 as a consequence of full trisomy (pairwise comparison Ts65Dn/Erg +/+/+ versus Erg +/+), trisomy of Erg (Ts65Dn/Erg +/+/+ versus Ts65Dn/Erg +/+/Mld2) and non-Erg gene trisomy (Ts65Dn/Erg +/+/Mld2 versus Erg +/+) in LSK, CMP, GMP and MEP hematopoietic cells (see [20], Fig 1A). Three biological replicates per cell type per genotype were obtained using pooled RNA derived from 2–4 mice (including male and female) per genotype per replicate, for a total of 48 arrays. See also Figs 2, 3, 5 and Table 2.(XLSX)  Click here for additional data file
Genes (210): LPAR4, UAP1, OIP5, TTC1, SMARCE1, WFDC2, SGK3, SDSL, PSMC5, PYGM, SQLE, SLC39A6, MRPS18B, ANP32E, SCIN, EIF2B1, CNKSR3, SLC16A9, GEMIN6, DUSP4, HSPB8, UBE2F, NR1I3, CBX7, SPCS1, RCAN2, DRG1, TLE2, HDAC11, CNIH1, PDHB, JUNB, CD244, SET, PIGU, CDK11B, TLE6, CACNA1D, BCO2, SULF2, HBS1L, OGA, CKAP2L, PCCA, CLNK, DHX34, PTCD2, SIRPB1, CAPN7, EPHX1, GNGT2, LILRB4, UFSP2, MRPL37, FOXK2, PCP4L1, SPC25, GDE1, HOXB2, RBP1, JAK1, MSH5, DDX1, ENDOD1, NUS1, SNURF, PHLDA2, PRKCB, COL4A1, PIP4P1, NRXN1, NPHS2, FN1, SMU1, SETD2, ADGRD1, P2RX1, RARS1, UPP1, CPA3, ATP6V1C1, DDIT4, NKX2-3, GRWD1, CNOT1, IGFBP7, MFAP2, AATF, HNF4A, TXNIP, SON, RILPL2, NFIA, EMID1, NEMF, VARS1, ATG2A, METAP2, UBE2K, GIMAP5, LARS1, FSD2, SGO1, RNF168, CHD8, ERO1B, NSD2, CCT8, REC8, RHOBTB3, TDRD3, EGLN3, PSAT1, BEX4, TMPO, CIRBP, ATG5, RABGGTA, CSRP1, PDZK1IP1, MMP15, TBC1D5, GTF2E2, GPN1, STAT1, THNSL2, NUDC, USP16, IGF2R, TCF15, PCNT, PFKP, AURKB, ACSL5, CRYZL1, HNRNPH1, SRD5A3, DNAJC5, HAGHL, POU2F1, CTDSP2, RFTN2, CD74, UPF1, RYK, POU6F1, CRELD2, HMOX1, SCN4B, FCHSD2, APBB1, MAP2K5, MED12, GAS6, WDR74, ARHGEF11, WDR46, KRT18, NSMAF, COL4A2, MRPS23, ERCC2, HACL2, MEGF8, VPREB1, RBPMS2, LRRC36, CNOT10, ETFDH, DDX47, CDKN1C, CYP7B1, BEX2, NASP, LY96, MMP14, GSTA4, ARHGAP32, MTO1, GART, UBXN6, MRPL9, TCP1, OSGIN1, HK1, NDN, TGIF2, DAB2IP, TRO, SH3KBP1, DCXR, ATP13A3, UCHL5, EVC, FOXA3, GRB10, FARSB, USP39, PHLDB1, UPF3A, HGFAC, EPHB6, MYOM1, PDE6H, KMT2A, PPID, PALLD, ZMPSTE24, TRIM27, HMGN5

Column: pgen.1005211.s002.xlsx-TRISOMY-Unnamed_11
Genes (38): LHFPL6, SERPINE2, CD244, FCER1G, WDR46, HBP1, IGFBP7, CD48, KIF5A, KLHDC9, UAP1, TSPAN32, REC8, HNF4A, GART, RBPMS2, MRPS6, TMEM50B, PCP4L1, EMCN, GIMAP6, SCAF4, GRIA3, NDN, FBXO46, TREM1, TXNIP, TSPAN17, IFNGR2, APOE, ATP5PF, SULF2, GPR68, NRP1, DNAJB11, ADGRG3, TIAM1, CSRP1

Column: pgen.1005211.s002.xlsx-TRISOMY-Unnamed_20
Genes (40): CLEC5A, HYI, GRB10, LRIG3, DNMT3L, IGF2R, AQP9, RCAN1, PRPF3, RBP1, BEX4, APOC1, IFNAR2, MYB, MON1B, SHROOM2, TREML1, REC8, TTC3, NLRP12, HLCS, LAT2, SLAMF9, GPC3, ANGPTL7, BCL11A, GNB4, CD6, SDSL, CHAF1B, TCEAL5, EMILIN2, ERN1, APOE, IRF9, P2RY13, WDR46, UAP1, TOR3A, GART

Column: pgen.1005211.s002.xlsx-TRISOMY-Unnamed_29
Genes (104): BIN1, CHST10, SETD2, WDR46, MYO5B, GHRL, OASL, PCSK9, YTHDC2, LTBP1, GLG1, CTSW, MMD, ARHGAP9, PSMB9, TTC28, TRIM2, NUSAP1, NKG7, RNASET2, ACOD1, LAT2, FFAR2, GPSM1, PAFAH1B1, RILPL2, STK35, CORO1A, USP18, VPREB3, FCER1G, UBE2E2, GMFG, FXYD3, KLK8, C4B, CD52, PHLDA3, TAC1, RRAGB, CYBA, CRLF1, TRAPPC12, SFMBT1, PKP2, DHX58, CCND1, SUSD2, LIM2, MYO1G, DCAF7, MC2R, NAPSA, PTPDC1, CASP1, OBI1, ITGB7, ARHGAP12, PCDH7, POLR1F, MYT1L, RB1, CIDEA, C8A, PODXL, REC8, CSRP2, PSMG1, CD79B, SRSF10, RNPEP, VPREB1, RASSF3, HNRNPUL1, SCIN, SERPINE2, CSRP1, FOSB, TRIM6, GPC4, SLC30A10, CD27, HUWE1, IRF7, TPMT, PSMB10, ADGRG3, PAWR, FXYD5, ICA1L, CRYZ, GM2A, BFSP2, SORT1, TTC3, NSD2, FECH, B3GALT4, CX3CR1, POLR3C, SYT12, CHAF1B, ZDHHC8, ARMC9

Column: pgen.1005211.s002.xlsx-ERG_TRISOMY-Unnamed_2
Genes (333): UNC119B, SPO11, GPAA1, PRKCB, ZMYND11, AFG2B, ADCK5, EVC2, PNPLA2, CEBPA, WRN, ENDOD1, RIGI, PIP5K1C, NASP, CDC34, DGKZ, HOXB2, HPSE, ECHDC2, LY96, ZFTRAF1, SLCO2A1, SERPINH1, USP10, ZFPL1, SLC14A1, RPL18, DOCK2, PDXDC1, KRT18, PHLDA2, CHD8, PCSK4, GRB10, CD79B, TRMT1, SQLE, NME7, ST6GALNAC4, EIF2B1, CLEC5A, CAPN2, HDAC5, RABGGTA, RUSC1, SLC67A1, SEH1L, RILPL2, PTK2, PSEN1, ECE1, AURKB, BGN, USF2, CSNK1E, DCLK2, NFIA, CELF2, USP39, SGO1, DUSP4, RARS1, MRAS, TMED4, MEGF8, TCF15, SLC39A6, ATG2A, LAMB2, MRTFA, GIMAP5, SPHK1, REC8, GIGYF1, IGFBP7, HPS1, MEIS1, LPAR4, NAPRT, POLR1A, VSIG2, CRLF3, ADCY7, SRM, LDHD, DEPDC1B, NCKAP1, ADAR, ALG9, SCN4B, ERCC2, PAK4, ATP13A3, PFAS, POU2F1, GEMIN6, RALY, CPA3, OIP5, JAK1, CKAP2L, UPF1, BUD31, TOP2A, DKKL1, NDST2, GDE1, RNF208, ADGRL1, RBM38, HNF4A, CLDN5, NDUFC2, TEAD2, GAS6, COL5A1, MAST2, RASGRP2, EIF3B, SDHB, HDAC11, HOXB5, TGM2, TMEM201, DXO, IL18RAP, CSE1L, AKAP12, KYAT1, PRRC2A, EIF5, CYP7B1, PGK1, IGF2R, PXN, TXNRD2, RNASEH2A, HM13, CERS4, ITGAL, TCP1, PHLDB1, SDSL, CNIH1, LTBP4, CPNE2, CPNE8, PADI1, BATF2, NUPR1, BEX2, S1PR4, CNOT1, SNURF, HSPB8, SLC9A1, MAPK9, RBMS1, CDKN1C, CIRBP, MRPS23, DNTT, STX8, HP, ASF1B, PSMB7, MCAT, EPS8L2, MRPS10, EVC, PIGT, FLAD1, RPS3, HEXD, WFDC2, KLF4, WHRN, CD3E, MMP14, RAB18, CD48, GRK6, ARF5, UBE2K, WTIP, KMT2A, ACADL, ST14, CPXM1, GSTA4, GTPBP6, PDE6H, SH3KBP1, CYP51A1, HDHD2, HGFAC, POU6F1, SPCS1, NISCH, GSTT1, ABCA7, SULT1A1, CYB5R4, CNOT10, ARHGAP32, TPCN2, AKT1S1, MED12, LIG1, SMARCE1, C4A, PDE1B, LILRB4, BCL2L1, RGS11, NSD2, EDEM2, SLC30A5, UPP1, TLE2, BDH2, PCNT, PSENEN, PIK3CD, NRXN1, METTL17, LMBR1L, TDRD3, CAPRIN1, RASL12, CBR3, MSI2, SLC25A1, SERPINE2, TOMM34, RNF168, FN1, RAB11FIP5, NEMF, SEMA4B, CORO7, DMWD, VARS1, F2RL2, BMP4, ATP6V0D1, TPRKB, MTERF4, TMC6, TRO, LTBP3, TLR7, RANGRF, MYO7A, TNFSF12-TNFSF13, ARPP21, ZMYM3, SGK3, TMEM44, MAPK12, PDLIM1, CD52, LAMA5, DHRS7, ATP6V1C1, METAP2, STXBP4, NKPD1, EXOC3L1, GPN1, SFXN2, RPS27A, GSDMD, OGA, MECR, ZMPSTE24, LCN12, DNAJC2, NUDT4, SPEN, ACADS, NKX2-3, RAB34, LARGE2, FYN, VIT, ABCF2, GIT2, CHAD, ACTR5, TXNIP, OGFRL1, CHST2, C4B, HK1, TSEN54, HOXB3, RYK, VPREB1, ENTR1, ARHGEF16, BRIX1, CRELD2, SIRPB1, DAB2IP, HMOX2, PHF21B, ERO1B, NACA, GDI1, NSG2, INTS3, PCMT1, CD244, PCCA, SLC25A28, PIGO, TLE6, POU2AF1, MPO, DOCK6, MAT2B, DBF4, RPL29, ALKBH6, EIF2S2, WDR24, RYBP, PIGU, PYGL, UPF3A, MTX1

Column: pgen.1005211.s002.xlsx-ERG_TRISOMY-Unnamed_20
Genes (5): SHROOM2, DNMT3L, GJA1, WDR46, SLC17A2

Column: pgen.1005211.s002.xlsx-ERG_TRISOMY-Unnamed_29
Genes (5): CRLF1, CCND1, SUSD2, STK32A, WDR46

Column: pgen.1005211.s002.xlsx-NON-ERG_TRISOMY-Unnamed_20
Genes (26): TREML1, GP1BB, MPL, RNF19B, CDH23, APOE, GIMAP1, TTC3, CHAF1B, EDNRA, ITGA2B, IFNGR2, VWF, RBP1, GP5, SLC14A1, RCAN1, HIF1AN, SGK3, SOD1, F2R, UAP1, ERRFI1, ANGPTL7, GART, MYOG

Column: pgen.1005211.s002.xlsx-NON-ERG_TRISOMY-Unnamed_29
Genes (36): FCER1A, GHRL, TPMT, FOS, TRIM6, CLDN10, NAPSA, GM2A, IL15, POMGNT1, GMPR, ZYX, CNOT1, FECH, TAC1, NKG7, SETD4, WLS, FFAR2, CHAF1B, CSRP1, YTHDC2, FXYD3, REC8, MFHAS1, CIDEA, CPA3, STK32A, CRYZ, LITAF, SCIN, PAWR, TTC3, ACOD1, FCER1G, TRIM47

Column: pgen.1005211.s002.xlsx-ERG_HAPLOINSUFFICIENCY-Unnamed_2
Genes (17): CXCL2, OTOS, CD69, ROR2, LOXL1, CCDC92, HNF4A, IGF2R, COL5A1, PER1, ATF3, SPHK1, SOCS2, LRRN3, ADRB2, CLDN5, SLC27A2

Column: pgen.1005211.s002.xlsx-ERG_HAPLOINSUFFICIENCY-Unnamed_11
Genes (53): TMEM40, ROBO3, CPA3, COL18A1, BCAS1, KLHL6, TREML1, PHLDA2, FCER1A, AUTS2, GBX2, OTOS, ARHGAP29, CD274, GLUL, CASP4, ITGB4, MPL, CHST1, ARHGAP6, ABTB3, ROBO4, MMRN1, IRAG1, PPIC, HNF4A, MYLK, SLC14A1, ACOD1, SLAMF1, GATA2, FHL1, F2R, TAF12, HBP1, DENND2B, GNAZ, ARHGEF4, ITGA2B, TNF, LTC4S, LAT, RAP1B, DTNBP1, SCARF1, HAGHL, HSPA12B, HSP90AA1, CAVIN2, ARG2, VWF, KCNC1, F2RL2

Column: pgen.1005211.s002.xlsx-ERG_HAPLOINSUFFICIENCY-Unnamed_20
Genes (10): NRAP, PCSK9, GADD45B, PRMT1, TNF, CHIT1, PLXND1, SCARF1, KIF1B, CHAC1
